Paper: PMC5612583
Gene lists read by software from the paper's tables and supplementary files (Rummagene). Names were converted to human gene symbols, whatever the organism studied; row order is not kept.

Column: jciinsight-2-94716-s001.xlsx-ST4-Supplemental_Table_4_FPKM_values_in_mouse_IRI_RNA_seq_for_differentially_expressed_genes_identified_from_liver_transplant_Heatmap_in_Supplemental_Figure_5B
Caption: Supplemental data
Genes (1070): HSPA13, ERN1, TSPYL2, PPP4R2, PDLIM3, FAM107A, MAFF, FARSB, DUSP6, VMP1, B3GNT5, CXCL3, MAP3K13, TIFA, SPRY4, NSUN2, NET1, RNF145, METRNL, RTCA, CCNL2, REV3L, FOSL2, BASP1, RANBP6, ARIH1, YPEL2, RAB22A, MEAF6, G6PC1, ETS2, NCF2, SRGN, RCL1, RNF149, RPRD1B, DLC1, BCAS2, KIF21A, RBBP6, SELENOK, MTRF1L, SLC7A5, ASCC1, LRRFIP1, JAK1, IER3, GABPB1, PGM2, PEX13, PAWR, FERMT2, MAFK, GALNT2, AKIRIN1, RRN3, BCL6, RAB20, DMXL1, BNIP2, SWAP70, ARL4A, CEBPG, RHOB, TOB2, ADCY6, DLAT, N4BP1, MAP4K3, ARL8B, MIMS1, MARCHF6, NR4A2, DNAJA1, IER3IP1, USP47, YOD1, C5AR1, ADRB2, DDX21, TRAPPC10, TRIB1, TACSTD2, FNBP4, HIF1AN, TVP23B, ATF3, DNAJB1, EIF3B, RFX2, COG8, NIP7, MMGT1, MRPS2, CCL4, STRN, GNA13, CCNT1, NXT1, DUSP1, CLN8, IRS2, CREM, TPPP, FOSB, IL15RA, KCTD9, HIVEP1, MYLIP, PALM2AKAP2, PGPEP1, PIM3, PDK3, GPATCH2L, TUBA1A, BIRC2, PLEKHF2, TMEM165, FOXQ1, ANXA1, SH3BP5, RNF43, NEMF, BTG1, CHORDC1, GRHL1, RHOU, PPIL4, ATL2, VAPA, ZC3H15, TUBB6, KLHL21, RBM7, UFM1, ZFHX3, CXCL1, EHD4, NFIL3, UNC119B, NOP58, LIMCH1, ADPRS, RAB4B, CLK1, BLNK, MARK3, TMEM33, BTBD19, SHOC2, COPS8, NR5A2, GJA1, TM4SF1, IGFBP1, PHC1, ADAM19, MID1IP1, THEMIS2, RBM22, CHIC2, IFRD1, GADD45A, FLT1, PNRC1, HNRNPDL, TGFBR3, PELO, CCNH, PMAIP1, MAPKAPK2, SDE2, TLR2, IVNS1ABP, CCRL2, ST6GAL1, PTPN1, PRKAB2, HMGB2, WDFY2, PTGS2, GRAMD2B, SOCS2, SMNDC1, ETF1, PRKRA, CXCL16, EIF4E, FRMD8, RBMS1, MDM2, GJA4, EIF4G3, GADD45G, PRPF38B, TRAF4, ELF1, HNF4A, ADO, SBNO1, TNIP2, CBX4, SOX17, METTL9, SFPQ, AKAP12, SINHCAF, AMMECR1L, U2SURP, ARL5B, ZFP36L2, JUND, SARNP, SAV1, INO80C, SHROOM3, ELOVL5, TJP2, NDRG1, PHF10, KRAS, MARCHF7, USP3, HNRNPU, YES1, CCL2, THBS1, DNTTIP2, CRY1, AFTPH, IRF1, MAPK1IP1L, NNMT, TNFAIP6, LRP1, CFDP1, GEM, JMJD6, ANKRD37, JUN, NUP98, PDLIM5, SPRY2, TMPRSS2, PLAUR, MYC, MNDA, JOSD1, SMAP2, UAP1, TPD52, UPP1, MED30, IER5, RNMT, KMT2C, SDCBP, GDF15, JUNB, EGR2, SAP30BP, ATXN7, ARL13B, RALGDS, KLHL15, RORA, DYRK1A, NOCT, STIMATE, FGR, ANKRD28, PVR, ATP1B3, RALA, SNRNP27, FAM43A, NUFIP2, ZFP36L1, CFAP20, ZBTB2, RRBP1, SH3BP4, FBXL18, DUSP16, IL1R2, PNP, TRIM35, FBXO33, CFLAR, JDP2, MEF2A, CKS2, SALL1, ABTB2, UBL3, NFATC2, ZBTB43, SMIM15, RAPGEF5, CEMIP2, PMP22, SPATA13, TNFRSF12A, HNRNPA1, RHBDD2, AKIRIN2, ARFIP1, SERPINE1, ABCG1, USP12, CHSY1, UPRT, PHF20, RNF144B, SRRD, TFPI2, HCLS1, EIF1, SSH1, F2RL1, LIPG, SOCS6, RNF138, EZH1, GCNT2, MRPL20, MLF1, CDH19, PHF13, AKAP13, PRG4, ARPC5L, SCML1, PIGA, PAPOLG, UBE2G1, FOXO1, RUFY2, SH2B3, GTPBP4, TBC1D16, TGIF1, CYTIP, CH25H, PRELID3B, JMJD1C, MBIP, EEIG1, NEDD9, RALGAPA2, RAB21, CDADC1, ISG20, CD93, ABRACL, PNPLA8, UBQLN1, ICAM1, CCN1, IRF8, CXCL2, ASXL1, SMIM3, KLF11, SPIDR, UTP15, HNRNPM, RRAGC, PLSCR1, KIF5B, MGST1, SELL, SLC30A1, CEBPB, LUC7L, RGCC, TAF13, LRRFIP2, SCAF8, TEF, LATS2, SPAG1, ARPP19, HNRNPA2B1, ARL15, HMGB3, TSC22D2, PLBD1, GAREM1, KRT8, IER2, CD83, SNRK, POR, TMEM70, CHMP4C, ADAM17, SOAT1, ZSWIM6, HSP90AA1, TENT4B, S100A8, MLEC, EXOC8, SMURF2, MAP4K4, SLC20A1, AFF4, KPNA2, DOCK5, CTR9, APOE, CYRIA, SOX7, NAA16, ERRFI1, PLEK, PHLDA2, CCDC71L, CEBPZ, SLA, CDKN1A, SLC25A37, VCAN, MMP9, PAK2, HIGD1A, PPP1R15B, RIPOR1, ADAM9, MMD, DLL1, BIRC3, BLOC1S6, CASP4, BICD2, NAA15, SPTSSA, ABI1, ZFAND2A, ARID4B, SQSTM1, PSTPIP2, SOX4, BCLAF1, ENSA, COCH, SERPINH1, SNN, CANX, PDE4B, ATF2, ALAS1, ADRA1A, IL18R1, ANGPTL4, ETV3, ADAMTS1, ANKRD9, EMP1, SMURF1, PSMB4, PLPP3, UBE2D3, RNF168, SLC38A2, HSPB1, PRNP, PLIN2, RBM47, DNAJB9, YTHDC1, F11R, PLK2, DST, ARHGEF37, FAM110C, SRSF10, SPTBN1, DIS3, NAV2, MPP1, PPP2R2A, CCDC59, YWHAG, PPP2CB, GCH1, DOK7, EIF4EBP2, TFPI, ARG2, YTHDF2, MED6, TNFAIP3, LONRF3, SESN2, P2RX7, EPM2AIP1, COPS2, NUP58, ZBTB21, KLF5, NCEH1, CXCR4, NRAS, INSR, BHLHE40, WAC, RPLP2, CLK4, RAN, H2AX, ATF1, FRMD4B, PPRC1, SMCHD1, RILPL2, MXD1, MASTL, MIDEAS, NRBF2, RLIM, GRAMD4, PTPRC, SLC46A1, SAT1, PLEKHA3, TANK, EGR1, ITGB1, FABP5, HNRNPH1, UBE2D1, RHOD, CXCR2, LDLR, EFNB2, TDG, NFKBIA, IRF2BPL, FNIP1, CTH, GCA, HSPH1, CCNL1, EXOC7, MAK16, TMEM43, KLF9, PER2, LURAP1L, MCTP2, GLG1, CD46, KLF4, MAP3K8, TRMT6, AFG2B, MIDN, MAPRE1, TRA2B, G0S2, RNF19A, RASSF2, CSRNP1, RELL1, CDC37L1, NOLC1, JMY, NUP153, RTP3, ARRDC4, ACACA, SKIL, MEX3C, ADM, DYNLT3, CPEB4, RB1CC1, GART, PSMD12, PPP1CB, CTNNB1, APOH, OSER1, PDLIM1, NAP1L5, TOP1, CDS2, TMC2, NAMPT, PCK1, OTUD1, HSPA14, ARRDC3, DEDD2, MAPK6, CERS6, SGK1, HBEGF, NRG1, RUFY3, FOSL1, LAPTM5, RIPK2, PFDN2, INHBA, LACTB, PDZD8, PLEKHG1, SLC6A6, TLNRD1, PPP2R1B, PANX1, BTG3, NR0B2, TLR4, TUFT1, PPP1R18, SELENOS, BACH1, SDC4, RIPK4, ISCA1, RAB5A, TSR1, DEGS1, KLHL5, FTH1, BAZ1A, STOM, FNDC3B, PPP1R2, PPP1R15A, ELL2, CAAP1, RBPMS, RAPGEF2, RYBP, TNFRSF1B, NR4A3, PDP1, ZFP36, BDP1, MRPL18, MCL1, ETNPPL, PAK1IP1, UGCG, CCDC91, ELF3, GABARAPL1, LIMK2, LONRF1, SNIP1, GATA6, RHOQ, ADNP2, CLEC7A, NAA50, SLC2A3, SOCS1, GTF3A, EAF1, GPR157, TIPARP, NEDD4L, TMCC3, TMEM87A, OXSR1, TACC1, VEZT, GTF2B, PTPRE, TAF5L, HECA, CREBBP, PLK3, SNAP23, EIF2AK3, CBX5, MBNL2, SCAF4, ADCY1, SNRPA1, GNAS, RASA2, KHNYN, RASSF3, RGS1, VEZF1, ITGAM, KANK1, RAB8B, SYNE2, IQGAP1, SNAI2, ADPRH, IL18RAP, STX11, FILIP1L, BTG2, GSKIP, SERINC3, SPSB1, GNL2, EPHA2, ARF6, SOCS3, PM20D2, NLRP3, PTBP3, FBXO45, VPS13D, TUT7, KIF9, USP38, EIF4A3, GOLT1B, ZBTB1, SUCO, NFKBIZ, CRISPLD2, RND3, TPM3, PEX10, RNF19B, ITSN1, MAP1LC3B, CHD1, RND1, MMP19, ITPR1, IAH1, SPAG9, WDR43, ERBIN, ARL4C, CITED2, RHOBTB1, RASD1, ZFAND5, SAMD8, TAF9B, HSPD1, PIM1, PRXL2C, MED17, WEE1, WTAP, SCAF11, PARP14, RETREG1, FBXO5, PDK4, ABHD17B, CNOT2, KLF7, TMEM185B, CWC25, GLA, CHD2, H1-10, CDK9, IRAK2, ZCCHC2, RAB11FIP1, HIF1A, DCTN6, ZCCHC8, CSNK1A1, BAMBI, FABP1, FLRT3, RBM17, STRN3, SNX21, TENT5A, NFIB, FPR1, CD55, SLC25A33, CXADR, TPST1, SRPK1, CORO1C, PDK1, SERP1, NFKB1, HCK, PHLDA1, RIOK1, CDK17, CCL20, EPOR, MAP3K14, PTP4A2, PPTC7, CSNK1D, SERPINB9, IL1RN, RBM39, ABHD5, CNKSR3, RCAN1, SLCO4A1, CWC22, PMEPA1, CHMP4B, NAF1, DENND5A, ID2, ATP6V1C1, PPARGC1A, TENT4A, CYLD, IRF2BP2, LYN, TSC22D3, PITPNA, SAMSN1, SEC24A, LCK, MTHFD2, MYADM, RAB31, ZXDB, PTP4A1, PRPF18, SEC14L1, FGL2, N4BP2L1, YBX3, DNAJA4, DNAJB4, TBC1D8, SLC19A2, TLE1, LITAF, DUSP2, HK2, SIK2, KPNA4, UBE2H, YWHAZ, HES1, GOLGA4, DNM1L, KDM6B, DUSP5, BMP4, PTPRF, VIM, TMOD1, PNN, TERF2IP, MPZL3, ELOC, CTNNAL1, ADAMTS9, DUSP10, EIF5, DHRS7, NFKBIE, EDEM1, KLF6, SLK, DDX24, ACTR3, RNF103, PLAA, FAM107B, NDEL1, BCL10, SGPL1, ARFGAP3, HERPUD1, YRDC, ZRANB1, NEURL1B, RBM15, B3GNT2, ZBTB10, PTPN12, PRRC2C, KCNE4, MRPS30, ETNK1, TNFRSF10B, GPBP1, TDO2, SGMS2, FOXP1, NRIP1, SLC25A32, TAF7, ETS1, PELI1, S100A10, IL33R, CTTNBP2NL, NCOA7, HSP90AB1, GOLPH3, PLOD2, NPC1, GRPEL1, CREB3L1, GPR183, APMAP, ITPKC, UBE2B, TAF1D, CSF2RB, TMF1, NXF1, KLF2, MAFB, HIPK1, CEBPD, CBLB, SDS, TSC22D1, GPCPD1, FIGN, RRS1, ACKR3, MBD4, RASIP1, STK17B, PRXL2A, SERTAD1, RGS2, TOR1AIP2, SPTY2D1, SNW1, DHODH, IKZF1, VPS37B, ID1, TEAD1, RAP1B, CLTC, PPIF, PICALM, GOLGB1, TBC1D15, MAVS, BRD2, FOXO3, SAP30, CDC42EP3, BAG3, ODC1, TUG1, RSRC2, DPH3, USP42, NR4A1, PDXK, FEM1B, BMP2, EGR3, VCPKMT, IFNGR1, PPARD, TCEAL9, KDM7A, FEM1C, SYNCRIP, YTHDF3, UBA6, PAQR9, KLF10, AGO2, KDM3A, IRAK3, MAPK8, ELF2, YPEL5, CHMP2B, SCYL2, WWC1, FOS, COQ10B, YAP1, TLE3, SRSF11, NUFIP1, TENT5C, DHX36, TCF7L2, PHLDB2, GBP2, GSPT1, TASOR2, LCP2, ARMC8, STX12, RIN2, UBALD1, RLF, AMD1, FGFR1OP2, SLC71A1, AREG, DDX50, FYRD1, ARHGEF26, RBBP8, CD274, ATRN, WHAMM, TCERG1, SREK1, SMAD5, ALDOB, HAS2, RBM25, OGFOD1, PPP6R3, VDAC2, CLDN12, ARID5B, MORF4L2, SIK3, GADD45B, CELF2, ZBTB11, PFKFB3, APOA1, LRRC8A, CDKN2AIP, SYBU, TRA2A, PPP2CA, KAT6A, SRSF4, WAPL, CALCA, APOLD1, DRAXIN, PLEKHB2, C2CD4A, WSB1, PJA2, VCL, CRTC1, NDST1, THBD, BMS1, WBP2, PPM1B, PLPBP, MTPAP, ATG12, AMHR2, MYNN, UBC, RHPN2, RIOK3, ACBD3, AGFG1, IWS1, IL1B, SLC16A6, IL6, FPR2, TNFAIP8, REL
